Paper: PMC9674507
Source: Rummagene, which extracts columns of genes from supplementary tables. Genes are given as human symbols even where the study used another organism, and not in the table's order.

Column: main.nxml--Batch_code
Caption: of Smix. The effect of the oil-surfactant ratio was studied carefully, and selected batches (**Table 1**)  Stress testing of formulation batches of AmB-NE (n=3, SD)Dilution testNo dilutionF1F2F3F4F5F6F7F8F9F10F11
Genes (9): ATP5PF, F10, F11, F2, F3, F5, F7, F8, F9
